Paper: PMC11610576
Gene lists read by software from the paper's tables and supplementary files (Rummagene). Names were converted to human gene symbols, whatever the organism studied; row order is not kept.

Column: 1954.nxml-Table_1-ID
Genes (10): C12orf57, C2, C3, C4A, C5, C6, C7, C9, CD1A, CD1D
